Paper: PMC4935586
Source: Rummagene, which extracts columns of genes from supplementary tables. Genes are given as human symbols even where the study used another organism, and not in the table's order.

Column: NIHMS759150-supplement-1.docx-0-Gene_region; NIHMS759150-supplement-1.docx-2-Unnamed_0
Caption: **Supplementary Table 1**
Genes (13): MTNR1B, GCK, GCKR, ADRA2A, MADD, FADS1, ADCY5, PROX1, GLIS3, G6PC2, C2CD4B, SLC2A2, CRY2
